Paper: PMC7910089
Source: Rummagene, which extracts columns of genes from supplementary tables. Genes are given as human symbols even where the study used another organism, and not in the table's order.

Column: ott-14-1187.nxml--Targets
Caption: found to be significantly differentially expressed, of which 186 were significantly downregulated (Figure 4A). **Table 3**  Differentially Expressed mRNAs in Both A549 and H1299 Cells Overexpressing miR-133aHOXA10CXCR2NUCB2CYP3A43CRYL1EMP1TRAV12-2DNAH17LDLRGPD1LPPLGPX3MSRACRABP2CLIC3TFAP2BFOXM1CYP3A5SERPINB3CYP4B1PLAGL1RMND5BNME4APOL1AIM1SCINKRT4MCM2ELOVL6
Genes (29): HOXB7, CES2, HOXD11, CRISP3, MAB21L4, SNAI2, MYC, BLNK, PTBP1, SLURP1, CWH43, ID4, HPGD, MFHAS1, ANXA5, ACOX3, SIM2, RRAGD, CRNN, MAL, SP1, ENDOU, RHCG, TGM3, MET, CLCA4, SERPINB1, CTSL, PARP12

Column: ott-14-1187.nxml--Targets_1
Genes (27): CYP3A5, SCIN, PPL, CRABP2, CYP3A43, DNAH17, CRYL1, HOXA10, GPX3, MSRA, EMP1, CLIC3, FOXM1, KRT4, LDLR, APOL1, TFAP2B, MCM2, CYP4B1, GPD1L, CXCR2, ELOVL6, SERPINB3, RMND5B, NUCB2, NME4, PLAGL1
